Paper: PMC4751566
Gene lists read by software from the paper's tables and supplementary files (Rummagene). Names were converted to human gene symbols, whatever the organism studied; row order is not kept.

Column: supp_g3.115.022244_TableS4.xlsx-Homolog_Disease-Homolog
Caption: Supporting Information
Genes (64): ACY1, BUB1, BUB1B, BUB3, CHRAC1, COG6, CSNK2B, DMPK, DNM1, DNM1L, DNM2, DNM3, FANCM, FBXO3, GOSR1, H2AZ1, JARID2, KDM5A, KDM5B, KDM5C, KDM5D, MACROH2A1, MASTL, PFKFB1, PFKFB2, PFKFB3, PFKFB4, PGAP1, PGAP3, POLD3, POLRMT, PPP4C, RAB6A, RAB6C, RACK1, RAD51, RAD51B, RAD51C, RAD51D, RIC1, RPL19, SC5D, SGPL1, SNRPA1, SNX10, SNX11, SNX12, SNX3, SNX4, SNX5, SNX6, SNX7, SNX8, SNX9, STX12, STX16, STX8, SUPT3H, TENT4A, TENT4B, TOP3A, TOP3B, TTC1, USP10
